Paper: PMC10592471 (part 4 of 6)
Source: Rummagene, which extracts columns of genes from supplementary tables. Genes are given as human symbols even where the study used another organism, and not in the table's order.

Column: NIHMS1912771-supplement-7.xlsx-D-HEp-Enh_vs_AA_NR2F1-ind_Up-AA_N-ind_up
Caption: enhancers were upregulated and downregulated, respectively, in AZA+atRA reprogrammed T-HEp3 (Figures 2F and S4F; **Table S6**)
Genes (1100): ABCA1, ABHD10, ABHD14B, ABI2, ABRAXAS1, ACAA2, ACACA, ACAD11, ACADVL, ACAT2, ACBD3, ACER3, ACOT7, ACP1, ACSF2, ACSL1, ACSL3, ACSL4, ACSS2, ACTN1, ACTR2, ACYP1, ADAMTS16, ADAMTS6, ADARB1, ADGRB2, ADORA2B, ADTRP, AGAP2, AGPAT4, AHCYL1, AIM2, AKAP12, AKR1B1, AKR1C1, AKR1C3, ALDH1A3, ALDOA, ALDOC, ALOXE3, ALPK1, ANGPT1, ANGPTL4, ANKH, ANKRD27, ANKS6, ANXA10, ANXA2R, ANXA7, AOC2, AOC3, AP1S2, AP2A1, AP2M1, AP3M2, AP3S1, APBB2, APEX2, APLP2, APOBEC3B, APPL1, ARB2A, ARCN1, AREL1, ARF4, ARFGAP1, ARFIP2, ARG2, ARHGAP24, ARHGAP26, ARHGAP30, ARHGDIB, ARHGEF3, ARID5A, ARL14EPL, ARL4A, ARL4C, ARL5B, ARMC9, ARPC1A, ARPC1B, ARPC2, ARPC3, ARPC5, ARRB2, ARTN, ASB1, ASGR1, ASIC1, ASNS, ATF4, ATF5, ATF6, ATG12, ATG13, ATG16L1, ATG16L2, ATL2, ATOSB, ATP13A2, ATP1A3, ATP1B1, ATP5MJ, ATP6AP2, ATP6V0D2, ATP8B1, ATP9A, ATXN2L, AZI2, AZIN2, B4GALT4, BBLN, BBS2, BBS9, BCAP29, BCAS4, BCL10, BCL2L13, BCL3, BDH2, BET1L, BHLHE40, BICDL1, BIK, BMP1, BMP6, BORCS5, BRIX1, BRK1, BRSK1, BRWD3, BTBD1, BTG1, BTN3A1, BUD23, C11orf68, C12orf57, C18orf54, C1QTNF1, C1orf174, C1orf198, C1orf21, C4orf46, CA11, CA5B, CAB39, CABP1, CALD1, CALM1, CALR, CAPN5, CARD8, CARS1, CASP3, CAT, CBR4, CCDC14, CCDC186, CCDC30, CCDC69, CCDC71L, CCL20, CCL5, CCM2, CCNE1, CCNG1, CCNH, CCNI, CCZ1, CD37, CD46, CDA, CDC50A, CDK1, CDK5RAP1, CDKN2B, CDKN2D, CDR2L, CEBPG, CEP44, CEP57, CEP85, CFAP58, CHCHD2, CHCHD6, CHEK2, CHMP1B, CHMP5, CHMP7, CHP1, CHPF, CHST11, CHST7, CIAO1, CIB1, CKAP4, CKS2, CLDND1, CLIC4, CLINT1, CLIP4, CLMB, CLMN, CMC4, CNGA1, CNN2, CNN3, CNOT8, COA1, COA8, COG5, COG6, COL6A3, COMMD10, COPA, COPB2, COPG1, COPS6, COQ2, CORO1A, COX11, COX6B1, COX7A2, COX7A2L, COX7C, COX8A, CPED1, CPT1A, CPT1C, CRACD, CRBN, CRY2, CSF3, CSNK2A1, CSRP1, CSRP2, CSTA, CTH, CTHRC1, CTNNA1, CTNND1, CTSB, CTSC, CYFIP1, CYP51A1, DAB2, DAP, DCP2, DCTN4, DDIT3, DENND4C, DERA, DERL1, DESI1, DGKD, DIP2C, DLC1, DLG3, DLG4, DLGAP4, DMKN, DNAJB11, DNAJB5, DNAJC1, DNAJC21, DNAJC24, DNAJC6, DNM1L, DOCK11, DOCK5, DPM2, DPP3, DRC9, DTNB, DUSP1, DUSP6, DYNC1I2, DYRK4, DZIP3, EAF2, ECE1, ECH1, ECHDC1, ECI2, ECM1, EDA, EDRF1, EEF1B2, EFL1, EFNA4, EFNB2, EGR3, EHBP1L1, EHF, EIF1, EIF1B, EIF2AK1, EIF2S2, EIF3H, EIF4A1, EIF4EBP1, ELP5, EMC2, EML5, ENTPD4, EPRS1, ERG28, ERGIC1, ERLEC1, ERMP1, ERO1B, ESM1, ESRP1, ETFDH, ETV5, ETV6, EXOC4, EXOSC4, EXTL2, EXTL3, FADS1, FAM114A1, FAM131A, FAM149B1, FAM167A, FAM177A1, FAM20B, FAM234B, FAM89B, FAP, FBXO11, FBXO22, FBXO30, FBXO32, FCHSD2, FCRLA, FCRLB, FDFT1, FDPS, FDX1, FGF2, FHL2, FIG4, FILIP1, FKBP10, FLNB, FLOT1, FLYWCH2, FOSL1, FOXC2, FRRS1, FUNDC2, FUT8, FXYD5, FYN, FZD4, GAB2, GALNT11, GALNT12, GCH1, GCNT1, GDF15, GDI1, GDPD5, GFI1, GFPT1, GHITM, GJA1, GJB2, GLCE, GM2A, GMIP, GNAO1, GNAS, GNG11, GOLGA5, GOLGA7B, GOLT1B, GORASP2, GOSR2, GOT1, GPAM, GPN1, GPR107, GPR153, GPR161, GPR3, GPSM3, GPT2, GPX1, GRAMD1C, GSKIP, GSN, GSTO1, GTF2E2, GTF3A, GTF3C3, GTPBP8, GUCY1A2, GXYLT2, GZF1, HABP4, HACE1, HADHA, HADHB, HAUS6, HBS1L, HCAR2, HCLS1, HCN2, HEBP1, HES1, HINT3, HJURP, HLTF, HMBOX1, HMGA1, HMGCR, HMGN4, HOXA1, HOXA3, HOXA4, HOXA5, HPS3, HPSE, HSD11B1, HSD17B7, HSDL2, HSPA5, HUS1, IDH1, IDH3B, IDI1, IDS, IER2, IER3IP1, IFNGR2, IFT20, IFT80, IGF2BP2, IGFN1, IGSF8, IGSF9B, IL13RA1, IL20RB, IL23A, IL27RA, IL31RA, IL33, IL33R, IL7, ILF2, ILRUN, IMMT, IMPA1, INHBA, INHBE, INO80C, INSIG2, INSYN2B, INTS10, INTS4, INTS8, IRF2BPL, ISCU, ISG20, ITGA1, ITGA5, ITGB1, ITM2C, ITPKA, ITPR1, ITPRIP, IVNS1ABP, JAK1, JAK2, JARID2, JAZF1, JTB, KCNMB4, KDELR2, KDELR3, KDR, KGD4, KHDC4, KIAA0513, KIF21B, KIF3C, KLC4, KLF10, KLF7, KLHDC10, KLHL2, KLHL24, KLHL5, KLHL7, KPNB1, KRT10, KRT34, KRT79, KRTAP2-3, KYAT1, LAMA4, LAMB1, LANCL1, LARP6, LARS1, LAS1L, LAT, LCA5, LCMT1, LCN1, LCP1, LDAF1, LEPROTL1, LIMK1, LMAN1, LMO4, LONRF1, LOXL2, LPAR2, LPXN, LRATD2, LRP8, LSM11, LSM12, LTA4H, LTBP1, LTBP3, LTBP4, LYPLA1, LYSET, MAGED1, MAGED2, MANF, MAOA, MAP3K13, MAP3K4, MAP3K5, MAP3K7, MAP4K2, MAP4K4, MAPT, MARCHF5, MARCKS, MARF1, MARS1, MB21D2, MBD5, MCF2L2, MCRIP1, MCU, MDFIC, ME2, MEAK7, MED8, MEI1, MEIS3, METAP1, METTL4, METTL9, MEX3B, MFAP2, MFF, MFGE8, MGAT5, MID1IP1, MINPP1, MKRN1, MKRN2, MLEC, MLLT3, MLX, MMD, MMP1, MMP13, MMP9, MMUT, MNAT1, MON1B, MOSPD2, MPC2, MRC2, MRPL17, MRPL32, MRPS15, MRPS6, MSMO1, MSN, MSX1, MT-CO1, MT-ND6, MT2A, MTHFD1L, MTHFD2, MTMR11, MTO1, MTPN, MTRF1L, MTSS1, MTX2, MUC20, MVD, MYL12A, MYL12B, NACC1, NAMPT, NARF, NARS1, NBDY, NBL1, NBPF10, NBPF14, NCBP2, NCKAP1L, NDE1, NDEL1, NDUFA12, NDUFB4, NDUFS4, NEU3, NFKBIA, NFYC, NIPSNAP1, NLRC4, NLRP3, NOC3L, NOS1AP, NOTCH2, NOTCH2NLA, NOTCH2NLB, NPC1, NQO2, NR4A2, NRIP1, NRIP3, NRP2, NSFL1C, NTAQ1, NTMT1, NTNG2, NTPCR, NUDCD1, NUF2, NUS1, NXT1, OAF, OCIAD2, ODF2, OLAH, OPN3, OPTN, ORC3, ORMDL1, OSBP, OSBPL2, OSBPL6, OSBPL8, OSBPL9, OSCAR, OSGIN2, OSTF1, OTUD3, OXR1, PAK1, PAK3, PAPPA2, PAPSS1, PAQR3, PAQR4, PAQR8, PARP2, PCK2, PCNX2, PCOLCE2, PCYOX1L, PDE3A, PDE5A, PDIA6, PDK3, PDLIM4, PDZD11, PEDS1, PELO, PFN2, PGAP1, PGD, PGM2, PGM3, PGPEP1, PHACTR1, PHC1, PHC2, PHF1, PHF21A, PHF8, PIGU, PINK1, PIP4P2, PISD, PITPNC1, PJA1, PLA2G4A, PLAT, PLAU, PLAUR, PLCD1, PLEKHH2, PLGRKT, PLK3, PLPP5, PLXNA2, PMM1, POC1B, PODXL, POFUT2, POGLUT2, POLB, POLD4, POLR2G, POLR2K, POLR3D, POPDC2, PPA2, PPARD, PPID, PPIL3, PPM1G, PPP1CC, PPP1R11, PPP1R21, PPP1R26, PPP2R2D, PPP2R5D, PPP4R4, PRAF2, PRDX5, PREP, PREX1, PRIM2, PRKAB2, PRKAG2, PRKCI, PRKRA, PRNP, PROS1, PRRC1, PRSS22, PRSS23, PRSS53, PSAP, PSAT1, PSD3, PSMA1, PSMA5, PSMA6, PSMD2, PSME2, PTGES, PTGFR, PTGIR, PTHLH, PTK2, PTK7, PTPN7, PTPRS, PTPRU, PXK, PXN, PXYLP1, PYGB, QPCTL, QTGAL, QTMAN, R3HDM1, RAB11A, RAB2A, RAB2B, RAB31, RAB39B, RAB3A, RAB3IP, RAB43, RAB4B, RAB5A, RAB5B, RAB6A, RAC2, RAD1, RAI14, RALGPS2, RANBP9, RAPGEF5, RARB, RARS2, RASA4, RASA4B, RASGRP3, RBBP4, RBCK1, RCN1, RCN3, RDH11, RECQL, RETREG3, RFFL, RFLNB, RFTN1, RFX8, RGPD5, RGS4, RHOF, RHOT1, RINT1, RIPK2, RNASE4, RND1, RNF181, RNF20, RNF207, RNF215, RNF43, RNGTT, RNPEP, RP1L1, RPL22L1, RPL39L, RPL4, RPLP0, RPN1, RPS11, RPS27, RPS29, RPS6KA3, RSAD1, RSL24D1, RTF2, RTN2, RTN3, RTRAF, RUFY3, RUMY4, RUNX2, S1PR2, SAMD9, SARS1, SAT1, SBF2, SBSN, SCD, SEC13, SEC22B, SEC23A, SEC24D, SEC31A, SEC61G, SEM1, SEMA4B, SEMA7A, SEPTIN6, SERGEF, SERPINA9, SERPINE2, SESTD1, SEZ6L2, SFN, SH2B3, SH2D2A, SH3KBP1, SH3RF1, SIGIRR, SIGLEC15, SIGLEC9, SIPA1L1, SIRPB1, SKAP2, SLC14A1, SLC20A1, SLC25A1, SLC25A26, SLC25A3, SLC25A37, SLC25A40, SLC25A5, SLC26A6, SLC31A1, SLC35E1, SLC36A4, SLC38A12, SLC39A10, SLC39A8, SLC39A9, SLC41A1, SLC44A1, SLC66A3, SLC9A7, SLCO1B3, SLF2, SLFN5, SLITRK6, SMCO4, SMIM14, SMIM3, SMYD2, SNAI2, SNAPC3, SNRPG, SNRPN, SNX30, SOX4, SPANXB1, SPICE1, SPOCD1, SPOCK1, SPP1, SPRY4, SPTSSA, SQLE, SRA1, SREBF2, SRGAP2B, SRGAP2C, SRGN, SRP54, SRP72, SRPK1, SRPX, SRPX2, SRSF4, SS18L1, SSBP3, ST3GAL4, STAM2, STARD3, STARD3NL, STARD4, STEAP2, STIM1, STIMATE, STK17A, STK24, STK38L, STK39, STMN3, STN1, STRAP, STX10, STX16, STX1A, STXBP1, SUCLG2, SUDS3, SUN3, SUPT20H, SUPT3H, SUPT7L, SYCE3, SYN1, SYTL3, TAF7, TAGLN3, TANK, TAOK3, TBC1D1, TBC1D10A, TBC1D2, TBC1D20, TBC1D7, TBC1D8B, TCAF1, TECPR1, TEF, TES, TFAP2A, TFPI, TFPI2, TGIF1, TGOLN2, TIMP1, TINF2, TIPRL, TMC6, TMED3, TMED4, TMED7-TICAM2, TMED9, TMEM131L, TMEM135, TMEM156, TMEM165, TMEM167A, TMEM167B, TMEM214, TMEM219, TMEM230, TMEM39A, TMEM41B, TMEM44, TMEM71, TMEM8B, TMEM9, TMLHE, TMTC2, TMX3, TNFAIP6, TNFRSF10B, TNFRSF10D, TNFRSF1A, TNFRSF6B, TNFRSF9, TNFSF8, TNIP1, TNNT1, TOM1L1, TOX2, TP53INP2, TPGS2, TPM4, TPMT, TPT1, TRAPPC11, TRAPPC6B, TRIB3, TRIM45, TRIML2, TRMT2B, TRNT1, TSG101, TSPAN13, TSPAN14, TTC3, TTC39C, TTC9C, TTLL7, TUBE1, TWF2, TWIST1, TXNDC12, TXNDC5, UBE2D1, UBE2F, UBE2I, UBE2T, UBXN4, UCHL3, UFL1, UFM1, UHRF2, UMAD1, UNC119, UQCRC1, UQCRC2, USF1, USP11, USP21, USP25, USP48, UXS1, VCL, VEGFA, VEPH1, VKORC1, VLDLR, VMA22, VMP1, VPS26B, VPS37A, VRK2, VWA8, WARS1, WBP1, WDFY1, WDR13, WDR41, WIPI1, WSB2, WWTR1, XPOT, XRRA1, YIF1A, YIPF2, YIPF5, YME1L1, ZBTB14, ZC3H6, ZCCHC17, ZDHHC13, ZDHHC24, ZHX1-C8orf76, ZMAT2, ZNF185, ZNF550, ZNF672, ZNF699, ZNF766, ZNF92, ZPR1, ZRANB1, ZUP1, ZYX

Column: NIHMS1912771-supplement-7.xlsx-D-HEp-Enh_vs_AA_NR2F1-ind_Up-D-Enh_AA_N-ind_up
Caption: enhancers were upregulated and downregulated, respectively, in AZA+atRA reprogrammed T-HEp3 (Figures 2F and S4F; **Table S6**)
Genes (48): ADAM15, APMAP, CACNA2D4, CDH4, CHN1, CUL4B, CYP26B1, DHCR7, DHRS3, EZH2, GALNT10, GLG1, GLRX, GOLM1, GPAT3, HIBADH, HOXC10, HPCAL1, ID1, IER5L, IFFO2, IFRD1, IGFBP6, KRT15, KRT8, LIF, MAP3K9, MBNL2, NECTIN1, NMT2, NOL4L, NPTXR, OSBPL7, PFKFB4, PINX1, PLS1, PMEPA1, PNPLA3, POLR2C, RIDA, S100A10, S1PR1, SERPINB1, SLC11A2, SMIM10L1, STRA6, TIMP2, ZCCHC24

Column: NIHMS1912771-supplement-2.xlsx-deseq_comparison_merged_nr2f1_d-gene_name
Caption: 956 genes downregulated by AZA+atRA reprogramming compared with DMSO control in the siScr group (**Table S1**)
Genes (2114): AASDHPPT, ABCA1, ABCA13, ABCC2, ABCF1, ABHD10, ABHD14B, ABHD17C, ABHD5, ABI2, ABI3BP, ABL2, ABLIM3, ABRAXAS1, ACAA2, ACACA, ACAD11, ACADSB, ACADVL, ACAT1, ACAT2, ACBD3, ACER3, ACOT7, ACOX2, ACP1, ACP2, ACP7, ACSF2, ACSL1, ACSL3, ACSL4, ACSS2, ACTN1, ACTR2, ACTRT3, ACYP1, ADAM12, ADAM15, ADAM19, ADAMTS1, ADAMTS16, ADAMTS6, ADAP2, ADARB1, ADAT3, ADCY9, ADGRB2, ADI1, ADM, ADORA2B, ADPRS, ADTRP, AEBP2, AGAP2, AGPAT4, AHCTF1, AHCYL1, AHNAK, AHNAK2, AHR, AIM2, AJUBA, AKAP12, AKR1B1, AKR1C1, AKR1C3, AKR1E2, AKT3, ALDH1A3, ALDH4A1, ALDOA, ALDOC, ALOXE3, ALPK1, AMD1, AMDHD2, AMIGO1, AMIGO2, AMMECR1, AMMECR1L, AMOTL2, ANAPC13, ANGPT1, ANGPTL4, ANK3, ANKEF1, ANKFY1, ANKH, ANKRD10, ANKRD12, ANKRD27, ANKRD28, ANKRD34A, ANKRD36, ANKRD36C, ANKRD50, ANKRD54, ANKS6, ANLN, ANTXR2, ANXA1, ANXA10, ANXA2R, ANXA7, AOC2, AOC3, AP1M2, AP1S2, AP2A1, AP2M1, AP3D1, AP3M2, AP3S1, APBB2, APC, APEX2, APLP2, APMAP, APOBEC3B, APPL1, ARB2A, ARC, ARCN1, AREG, AREL1, ARF4, ARFGAP1, ARFIP2, ARFRP1, ARG2, ARHGAP1, ARHGAP12, ARHGAP17, ARHGAP18, ARHGAP24, ARHGAP26, ARHGAP27, ARHGAP30, ARHGAP39, ARHGDIA, ARHGDIB, ARHGEF10, ARHGEF11, ARHGEF28, ARHGEF3, ARHGEF35, ARHGEF39, ARID5A, ARID5B, ARL1, ARL14EPL, ARL4A, ARL4C, ARL5B, ARMC5, ARMC6, ARMC9, ARMCX6, ARNT2, ARPC1A, ARPC1B, ARPC2, ARPC3, ARPC5, ARPIN, ARRB2, ARRDC4, ARTN, ASB1, ASF1B, ASGR1, ASIC1, ASNS, ATAD3B, ATF4, ATF5, ATF6, ATF6B, ATG12, ATG13, ATG16L1, ATG16L2, ATL2, ATOSB, ATP13A2, ATP1A3, ATP1B1, ATP2B1, ATP5MF-PTCD1, ATP5MJ, ATP6AP2, ATP6V0A1, ATP6V0D2, ATP6V1C1, ATP8B1, ATP9A, ATRIP, ATXN2L, AZI2, AZIN2, B3GALT6, B4GALT4, B4GALT5, BAG1, BAG3, BAX, BBLN, BBS1, BBS2, BBS9, BCAP29, BCAS4, BCDIN3D, BCL10, BCL2L13, BCL3, BCL7A, BCOR, BDH2, BDKRB1, BDP1, BEST3, BET1L, BHLHE40, BICDL1, BIK, BLOC1S3, BLTP3A, BMP1, BMP6, BMPER, BOD1, BOP1, BORCS5, BRCA1, BRD2, BRIX1, BRK1, BROX, BRSK1, BRWD3, BTBD1, BTBD6, BTG1, BTN3A1, BUD23, C10orf90, C11orf68, C12orf43, C12orf57, C18orf54, C1QTNF1, C1R, C1orf105, C1orf174, C1orf198, C1orf21, C3, C3orf52, C4orf46, C6orf58, C8orf58, CA11, CA5B, CAB39, CABP1, CACNA2D4, CAD, CALB2, CALD1, CALM1, CALR, CALU, CANX, CAPN5, CAPZA1, CARD8, CARS1, CARS2, CASP3, CAT, CAV1, CBR4, CBX6, CC2D2A, CCAR1, CCDC138, CCDC14, CCDC142, CCDC18, CCDC186, CCDC30, CCDC69, CCDC71, CCDC71L, CCDC80, CCDC86, CCDC97, CCL20, CCL5, CCM2, CCN3, CCND1, CCND3, CCNE1, CCNG1, CCNH, CCNI, CCZ1, CD109, CD163L1, CD274, CD37, CD46, CD47, CDA, CDC42EP2, CDC42EP3, CDC50A, CDH4, CDK1, CDK15, CDK5RAP1, CDKN2B, CDKN2D, CDR2L, CDT1, CEBPA, CEBPG, CENPB, CENPM, CENPS, CEP164, CEP19, CEP250, CEP44, CEP57, CEP85, CFAP251, CFAP44, CFAP58, CFL2, CHAMP1, CHCHD2, CHCHD6, CHD8, CHEK2, CHIC2, CHML, CHMP1B, CHMP5, CHMP6, CHMP7, CHN1, CHP1, CHPF, CHST11, CHST3, CHST7, CHTF8, CIAO1, CIB1, CITED2, CKAP4, CKS2, CLBA1, CLCN7, CLDN14, CLDND1, CLIC4, CLINT1, CLIP4, CLMB, CLMN, CLN6, CLPTM1L, CMC4, CMTR2, CNGA1, CNN2, CNN3, CNOT8, COA1, COA7, COA8, COG5, COG6, COG8, COL4A6, COL5A2, COL6A3, COL8A1, COMMD10, COPA, COPB2, COPG1, COPS6, COQ2, COQ8A, COQ9, CORO1A, CORO1C, COX11, COX6B1, COX7A2, COX7A2L, COX7C, COX8A, CPEB2, CPED1, CPLX1, CPNE7, CPSF7, CPT1A, CPT1C, CRACD, CRBN, CREBBP, CREBRF, CRIM1, CRY2, CRYBG1, CSF3, CSGALNACT2, CSNK2A1, CSPP1, CSRNP1, CSRP1, CSRP2, CSTA, CTDSP1, CTH, CTHRC1, CTNNA1, CTNND1, CTNS, CTSB, CTSC, CTSD, CUEDC1, CUL4B, CWC25, CXCL2, CXCL3, CXCL5, CXCL8, CYB5D2, CYB5R1, CYFIP1, CYP1B1, CYP26B1, CYP4V2, CYP51A1, CYREN, CYRIB, DAB2, DAG1, DAGLB, DAP, DCAF4, DCAF6, DCLK2, DCP2, DCTN4, DDI2, DDIT3, DDIT4, DDRGK1, DDX20, DDX28, DDX31, DDX39A, DDX3X, DDX3Y, DDX5, DEGS1, DENND4C, DENND5B, DERA, DERL1, DESI1, DET1, DGCR8, DGKD, DHCR7, DHFR, DHRS13, DHRS3, DHRS4, DHX30, DHX33, DHX34, DHX9, DIDO1, DIP2C, DLAT, DLC1, DLG1, DLG3, DLG4, DLGAP4, DMKN, DMXL1, DNAAF5, DNAH10, DNAJB11, DNAJB5, DNAJC1, DNAJC11, DNAJC16, DNAJC17, DNAJC21, DNAJC24, DNAJC30, DNAJC5, DNAJC6, DNM1L, DNTTIP2, DOCK11, DOCK4, DOCK5, DOCK9, DOLK, DOP1A, DPF3, DPH1, DPM2, DPP3, DPYSL3, DRC9, DSEL, DST, DTNB, DUSP1, DUSP10, DUSP14, DUSP28, DUSP6, DYNC1I2, DYNC2H1, DYRK1A, DYRK3, DYRK4, DZIP3, E2F2, E2F7, EAF2, EBNA1BP2, ECE1, ECH1, ECHDC1, ECI2, ECM1, EDA, EDRF1, EEF1B2, EEPD1, EFL1, EFNA4, EFNA5, EFNB1, EFNB2, EFR3A, EGFR, EGLN1, EGLN2, EGR3, EHBP1L1, EHF, EI24, EIF1, EIF1B, EIF2AK1, EIF2S2, EIF3H, EIF4A1, EIF4EBP1, EIF4EBP2, EIF4G1, ELAC2, ELP5, EMC2, EML5, EML6, ENKUR, ENOSF1, ENTPD4, ENTPD7, ENTR1, EP300, EPRS1, ERC1, ERF, ERG28, ERGIC1, ERLEC1, ERMP1, ERO1B, ERRFI1, ESF1, ESM1, ESRP1, ESYT2, ETFDH, ETS2, ETV5, ETV6, EVA1A, EVC, EWSR1, EXOC4, EXOSC4, EXOSC5, EXOSC6, EXTL2, EXTL3, EZH2, F3, FADS1, FAM111B, FAM114A1, FAM131A, FAM13B, FAM149B1, FAM167A, FAM171B, FAM177A1, FAM20B, FAM234B, FAM241A, FAM50B, FAM53A, FAM53C, FAM86B1, FAM89B, FAP, FBXO11, FBXO22, FBXO30, FBXO32, FCHSD2, FCRLA, FCRLB, FDFT1, FDPS, FDX1, FDX2, FEM1A, FER, FGF2, FHIP1A, FHL2, FICD, FIG4, FILIP1, FJX1, FKBP10, FLCN, FLNB, FLOT1, FLRT2, FLYWCH2, FMN1, FMNL2, FNIP1, FNIP2, FOS, FOSL1, FOXC2, FOXD1, FOXO3, FOXP1, FOXQ1, FOXRED2, FRMD6, FRRS1, FRYL, FSAF1, FTL, FUNDC2, FUS, FUT8, FXN, FXYD5, FYN, FZD2, FZD4, FZD7, FZD8, G3BP2, GAB2, GALNT10, GALNT11, GALNT12, GAR1, GAS2L3, GATA6, GBE1, GCDH, GCFC2, GCH1, GCLC, GCNT1, GDF15, GDI1, GDPD5, GEMIN4, GEN1, GFI1, GFPT1, GFUS, GHITM, GINS2, GINS3, GJA1, GJB2, GJC1, GK, GLCE, GLG1, GLRX, GM2A, GMIP, GNAO1, GNAS, GNG11, GNPDA1, GOLGA1, GOLGA5, GOLGA7B, GOLM1, GOLT1B, GORASP2, GOSR2, GOT1, GPAM, GPAT3, GPATCH3, GPATCH4, GPN1, GPR107, GPR153, GPR161, GPR176, GPR3, GPR39, GPSM3, GPT2, GPX1, GRAMD1C, GRWD1, GSKIP, GSN, GSTO1, GTF2A1, GTF2E2, GTF3A, GTF3C3, GTF3C4, GTPBP8, GUCY1A2, GXYLT2, GYS1, GZF1, H1-2, H2AC6, H2BC8, H4C14, H4C8, H4C9, HABP4, HACE1, HADHA, HADHB, HAPSTR1, HAS2, HAUS6, HBS1L, HCAR2, HCLS1, HCN2, HDDC3, HEATR1, HEBP1, HECW2, HELZ, HES1, HEXB, HGH1, HGSNAT, HIBADH, HIC1, HINT3, HIPK2, HIPK3, HIRIP3, HIVEP1, HJURP, HK2, HLTF, HLX, HMBOX1, HMGA1, HMGA2, HMGCR, HMGN4, HMMR, HMOX1, HMOX2, HNRNPM, HNRNPR, HNRNPU, HOXA1, HOXA3, HOXA4, HOXA5, HOXB9, HOXC10, HPCAL1, HPS3, HPS6, HPSE, HRAS, HRC, HRH1, HS1BP3, HSD11B1, HSD17B7, HSDL2, HSP90AA1, HSPA1A, HSPA5, HTD2, HUS1, ID1, IDH1, IDH3B, IDI1, IDS, IER2, IER3IP1, IER5, IER5L, IFFO2, IFI27, IFIT2, IFIT3, IFNGR2, IFRD1, IFRD2, IFT20, IFT22, IFT46, IFT56, IFT80, IGF2BP2, IGFBP3, IGFBP6, IGFLR1, IGFN1, IGSF8, IGSF9B, IL13RA1, IL1A, IL1B, IL20RB, IL23A, IL24, IL27RA, IL31RA, IL33, IL33R, IL6, IL6R, IL6ST, IL7, ILF2, ILRUN, IMMT, IMP3, IMPA1, INHBA, INHBE, INO80, INO80C, INSIG1, INSIG2, INSYN2B, INTS10, INTS4, INTS8, IP6K1, IPO4, IQCE, IRF2BPL, IRGQ, IRS1, IRS2, ISCU, ISG20, ISM1, ITGA1, ITGA10, ITGA5, ITGA6, ITGB1, ITGBL1, ITM2C, ITPKA, ITPR1, ITPRID2, ITPRIP, ITPRIPL2, IVNS1ABP, JAGN1, JAK1, JAK2, JARID2, JAZF1, JMY, JTB, JUN, KANSL1, KAT6A, KCNMB4, KCNQ5, KCTD3, KDELR2, KDELR3, KDM2A, KDM6B, KDR, KDSR, KGD4, KHDC4, KHK, KIAA0513, KIAA0586, KIAA0753, KIAA1549L, KIAA1671, KIDINS220, KIF13A, KIF13B, KIF17, KIF21B, KIF24, KIF3C, KIFC3, KIRREL1, KLC4, KLF10, KLF2, KLF5, KLF6, KLF7, KLHDC10, KLHL2, KLHL21, KLHL24, KLHL5, KLHL7, KMT2D, KPNB1, KRI1, KRT10, KRT15, KRT33B, KRT34, KRT79, KRT8, KRT80, KRTAP2-3, KYAT1, L3MBTL2, LAMA4, LAMB1, LAMB3, LAMP1, LANCL1, LARP1, LARP6, LARS1, LAS1L, LAT, LATS1, LATS2, LCA5, LCMT1, LCN1, LCP1, LDAF1, LENG9, LEPROTL1, LGR4, LIF, LIMK1, LMAN1, LMLN, LMNA, LMO4, LONRF1, LOX, LOXL2, LPAR2, LPAR3, LPIN1, LPXN, LRATD2, LRIG1, LRP8, LRRC45, LRRC58, LRRC73, LRRC8E, LSM11, LSM12, LSM14B, LSS, LTA4H, LTBP1, LTBP3, LTBP4, LTV1, LUC7L2, LURAP1L, LY6K, LYPLA1, LYSET, MACF1, MAD2L1BP, MAEA, MAGED1, MAGED2, MAMLD1, MANF, MAOA, MAP1A, MAP2K4, MAP3K13, MAP3K20, MAP3K4, MAP3K5, MAP3K7, MAP3K9, MAP4K2, MAP4K4, MAP7D3, MAPT, MARCHF4, MARCHF5, MARCKS, MARF1, MARS1, MAT2A, MATR3, MAVS, MB21D2, MBD5, MBNL2, MBOAT2, MBP, MCAT, MCF2L2, MCFD2, MCL1, MCM2, MCOLN1, MCRIP1, MCU, MDFIC, MDM2, MDN1, ME2, MEAK7, MED11, MED13, MED22, MED8, MEI1, MEIS3, MEPCE, MET, METAP1, METTL4, METTL9, MEX3B, MFAP2, MFF, MFGE8, MGA, MGAT5, MGME1, MICAL2, MICAL3, MID1, MID1IP1, MINPP1, MKRN1, MKRN2, MLEC, MLLT1, MLLT3, MLX, MMD, MMP1, MMP13, MMP15, MMP9, MMUT, MNAT1, MOB3A, MOCS3, MOK, MON1B, MOSPD2, MPC2, MRC2, MRM2, MRPL1, MRPL17, MRPL32, MRPS15, MRPS6, MRTO4, MSANTD3-TMEFF1, MSMO1, MSN, MSRB3, MSX1, MT-CO1, MT-ND6, MT1E, MT2A, MTCH2, MTCL1, MTDH, MTHFD1L, MTHFD2, MTHFR, MTMR11, MTO1, MTPN, MTRF1L, MTRFR, MTSS1, MTSS2, MTX2, MUC20, MUL1, MVD, MYBL2, MYC, MYCT1, MYEOV, MYL12A, MYL12B, MYL4, MYO10, MYO16, MYO18A, MYOF, MYOM2, NAA30, NABP1, NACC1, NAF1, NAMPT, NARF, NARS1, NAT10, NAV3, NBDY, NBL1, NBPF1, NBPF10, NBPF12, NBPF14, NBPF26, NBPF8, NCAPH2, NCBP2, NCKAP1L, NCOA3, NDE1, NDEL1, NDRG1, NDUFA12, NDUFB4, NDUFS4, NECTIN1, NEDD4, NEK4, NEU3, NF2, NFKBIA, NFYC, NGRN, NHLRC2, NIP7, NIPAL3, NIPSNAP1, NLRC4, NLRP3, NME6, NMT2, NOC3L, NOG, NOL4L, NOP14, NOP2, NOP56, NOP58, NOP9, NOS1AP, NOS3, NOTCH2, NOTCH2NLA, NOTCH2NLB, NPC1, NPTXR, NQO1, NQO2, NR2F1, NR2F2, NR4A2, NRBF2, NRIP1, NRIP3, NRP1, NRP2, NSD1, NSFL1C, NT5E, NTAQ1, NTMT1, NTNG2, NTPCR, NTSR1, NUCLEOLIN, NUDCD1, NUDT19, NUF2, NUP153, NUS1, NXF1, NXT1, OAF, OCIAD2, ODC1, ODF2, OGFR, OLAH, OLFML3, OPN3, OPTN, ORAI2, ORC3, ORMDL1, OSBP, OSBPL2, OSBPL6, OSBPL7, OSBPL8, OSBPL9, OSCAR, OSGIN2, OSMR, OSTF1, OTUD1, OTUD3, OTUD7B, OXR1, OXSR1, PABPC4, PAFAH2, PAK1, PAK3, PALM2AKAP2, PAPPA2, PAPSS1, PAQR3, PAQR4, PAQR8, PARP2, PARS2, PBRM1, PC, PCDHGA12, PCGF6, PCK2, PCLO, PCNT, PCNX2, PCOLCE2, PCYOX1L, PDE3A, PDE4DIP, PDE5A, PDIA6, PDK3, PDLIM4, PDPR, PDRG1, PDZD11, PEA15, PEDS1, PELO, PES1, PFAS, PFKFB4, PFN2, PGAP1, PGD, PGF, PGM1, PGM2, PGM3, PGPEP1, PHACTR1, PHC1, PHC2, PHF1, PHF21A, PHF23, PHF8, PHRF1, PIEZO1, PIGU, PIGW, PINK1, PINX1, PIP4K2A, PIP4P2, PISD, PITPNA, PITPNC1, PJA1, PKIG, PKMYT1, PLA2G15, PLA2G4A, PLAGL2, PLAT, PLAU, PLAUR, PLCD1, PLEC, PLEKHH2, PLGRKT, PLK3, PLPP5, PLS1, PLS3, PLXNA2, PLXNA3, PMAIP1, PMEPA1, PMFBP1, PMM1, PMVK, PNPLA3, POC1B, POC1B-GALNT4, PODXL, POFUT1, POFUT2, POGLUT2, POLA1, POLB, POLD4, POLR1A, POLR2A, POLR2C, POLR2G, POLR2K, POLR2L, POLR3D, POLR3H, POP1, POPDC2, POR, PPA2, PPAN, PPARD, PPID, PPIF, PPIL3, PPM1D, PPM1G, PPP1CC, PPP1R10, PPP1R11, PPP1R15A, PPP1R21, PPP1R26, PPP1R3B, PPP2R1B, PPP2R2D, PPP2R5D, PPP4R1, PPP4R4, PPRC1, PRAF2, PRCC, PRDM4, PRDM8, PRDX5, PREP, PREX1, PRIM2, PRKAB2, PRKAG2, PRKAR2A, PRKCI, PRKRA, PRMT2IP, PRMT3, PRMT6, PRNP, PROS1, PRRC1, PRRX1, PRSS22, PRSS23, PRSS53, PSAP, PSAT1, PSD3, PSD4, PSEN2, PSKH1, PSMA1, PSMA5, PSMA6, PSMB10, PSMD2, PSME2, PSPC1, PTGES, PTGFR, PTGIR, PTHLH, PTK2, PTK7, PTPN1, PTPN7, PTPRS, PTPRU, PTPRZ1, PUM1, PURA, PWWP3A, PXK, PXN, PXYLP1, PYCR3, PYGB, QDPR, QPCTL, QSER1, QTGAL, QTMAN, R3HDM1, RAB11A, RAB2A, RAB2B, RAB31, RAB35, RAB36, RAB39B, RAB3A, RAB3IP, RAB43, RAB4B, RAB5A, RAB5B, RAB6A, RAB7B, RABGGTB, RAC2, RAD1, RAI14, RALA, RALGPS2, RANBP2, RANBP9, RAP1GAP2, RAP2B, RAPGEF1, RAPGEF5, RAPGEF6, RARB, RARS2, RASA4, RASA4B, RASAL2, RASGRF1, RASGRP3, RASSF8, RBAK, RBBP4, RBCK1, RBL1, RBM12, RBM12B, RBM25, RBPJ, RC3H1, RCC1, RCN1, RCN3, RDH11, RECQL, RELCH, RENBP, RESF1, RETREG3, REXO4, RFFL, RFLNB, RFTN1, RFX8, RGMB, RGPD5, RGPD6, RGS19, RGS4, RHBDD3, RHOB, RHOF, RHOT1, RHPN2, RIDA, RIMBP3, RIN2, RINT1, RIOX2, RIPK1, RIPK2, RLF, RMND5B, RNASE4, RND1, RND3, RNF115, RNF149, RNF181, RNF20, RNF207, RNF213, RNF215, RNF43, RNGTT, RNPEP, RP1L1, RPA2, RPL22L1, RPL39L, RPL4, RPL7L1, RPLP0, RPN1, RPRD2, RPS11, RPS27, RPS29, RPS6KA3, RPS6KA4, RPTOR, RPUSD1, RRAGC, RREB1, RRP12, RRS1, RSAD1, RSL24D1, RTF2, RTN2, RTN3, RTN4, RTRAF, RUFY3, RUMY4, RUNX2, RUVBL1, S100A10, S100A2, S100A6, S1PR1, S1PR2, SACK1G, SACS, SAFB, SAMD3, SAMD4A, SAMD9, SAMHD1, SARS1, SASH1, SAT1, SBF2, SBSN, SCAF8, SCARB2, SCD, SCLY, SCRN1, SCYL3, SEC13, SEC14L2, SEC22B, SEC23A, SEC24D, SEC31A, SEC61G, SEM1, SEMA4B, SEMA7A, SEPTIN10, SEPTIN6, SERGEF, SERINC2, SERPINA9, SERPINB1, SERPINB10, SERPINB2, SERPINB7, SERPINE2, SERTAD1, SERTAD2, SESTD1, SETD1A, SETD1B, SETD2, SETMAR, SEZ6L2, SF3B4, SFN, SFPQ, SFR1, SFXN2, SGK1, SGSH, SH2B3, SH2D2A, SH2D5, SH3KBP1, SH3PXD2B, SH3RF1, SHC3, SIGIRR, SIGLEC15, SIGLEC9, SIPA1L1, SIRPB1, SKAP2, SLC11A2, SLC14A1, SLC19A1, SLC20A1, SLC22A1, SLC23A2, SLC25A1, SLC25A10, SLC25A13, SLC25A22, SLC25A26, SLC25A3, SLC25A37, SLC25A38, SLC25A40, SLC25A5, SLC26A11, SLC26A6, SLC29A1, SLC2A1, SLC30A1, SLC31A1, SLC35E1, SLC36A1, SLC36A4, SLC37A4, SLC38A1, SLC38A12, SLC38A2, SLC38A7, SLC38A9, SLC39A10, SLC39A8, SLC39A9, SLC3A2, SLC41A1, SLC43A3, SLC44A1, SLC4A2, SLC66A3, SLC7A11, SLC9A7, SLC9B2, SLCO1B3, SLF2, SLFN5, SLIT2, SLITRK6, SLTM, SMAD1, SMAD3, SMAP1, SMAP2, SMC1A, SMCO4, SMDT1, SMG8, SMIM10L1, SMIM14, SMIM3, SMYD2, SNAI2, SNAPC1, SNAPC3, SNRNP25, SNRPG, SNRPN, SNX30, SNX4, SOAT1, SON, SOWAHC, SOX1, SOX4, SPANXB1, SPECC1L, SPEN, SPHK2, SPICE1, SPNS1, SPOCD1, SPOCK1, SPP1, SPRY2, SPRY4, SPTSSA, SQLE, SRA1, SREBF2, SRGAP1, SRGAP2B, SRGAP2C, SRGN, SRP54, SRP72, SRPK1, SRPRA, SRPX, SRPX2, SRSF1, SRSF2, SRSF3, SRSF4, SRSF6, SS18L1, SSBP3, SSPN, ST3GAL4, STAM2, STARD13, STARD3, STARD3NL, STARD4, STARD9, STC2, STEAP2, STEAP3, STIM1, STIMATE, STK17A, STK24, STK38L, STK39, STMN3, STN1, STPG1, STRA6, STRAP, STX10, STX12, STX16, STX1A, STX3, STXBP1, SUCLG2, SUDS3, SUGP1, SUN3, SUPT20H, SUPT3H, SUPT6H, SUPT7L, SURF6, SWAP70, SYCE3, SYN1, SYNCRIP, SYNE1, SYNJ2, SYTL3, TACO1, TAF4, TAF4B, TAF7, TAGLN3, TANK, TAOK3, TAPT1, TBC1D1, TBC1D10A, TBC1D2, TBC1D20, TBC1D4, TBC1D7, TBC1D8B, TBCD, TCAF1, TCF4, TCTN2, TECPR1, TEF, TENM3, TENT5B, TERT, TES, TET3, TEX10, TFAP2A, TFAP4, TFDP1, TFPI, TFPI2, TGFBR2, TGIF1, TGOLN2, TGS1, THAP12, THRAP3, TICAM1, TIGD5, TIGD6, TIMM13, TIMP1, TIMP2, TINF2, TIPARP, TIPRL, TJP2, TLR3, TM4SF19, TMC6, TMED3, TMED4, TMED7-TICAM2, TMED9, TMEM131L, TMEM135, TMEM156, TMEM165, TMEM167A, TMEM167B, TMEM18, TMEM185B, TMEM200A, TMEM201, TMEM214, TMEM219, TMEM230, TMEM250, TMEM39A, TMEM41A, TMEM41B, TMEM44, TMEM71, TMEM80, TMEM8B, TMEM9, TMLHE, TMTC2, TMX3, TNC, TNFAIP3, TNFAIP6, TNFRSF10B, TNFRSF10D, TNFRSF1A, TNFRSF6B, TNFRSF9, TNFSF8, TNFSF9, TNIP1, TNNT1, TOB1, TOM1L1, TOMM20, TONSL, TOX2, TP53BP2, TP53INP2, TPD52L2, TPGS2, TPM4, TPMT, TPT1, TRA2B, TRAK2, TRAPPC11, TRAPPC6B, TRIB3, TRIM21, TRIM25, TRIM45, TRIM54, TRIM56, TRIM63, TRIML2, TRIP11, TRMT2B, TRNT1, TSC22D1, TSC22D2, TSEN2, TSG101, TSPAN10, TSPAN13, TSPAN14, TTC3, TTC39C, TTC9C, TTL, TTLL12, TTLL7, TUBB4B, TUBE1, TWF2, TWIST1, TWNK, TXLNB, TXNDC12, TXNDC5, UAP1, UAP1L1, UBAP2, UBASH3B, UBE2D1, UBE2F, UBE2I, UBE2J2, UBE2T, UBTF, UBXN11, UBXN4, UBXN8, UCHL3, UFL1, UFM1, UHRF1, UHRF2, UMAD1, UNC119, UPP1, UQCRC1, UQCRC2, URB1, URGCP, USF1, USP11, USP21, USP25, USP31, USP40, USP42, USP48, USP53, USP54, UTP14A, UTP15, UTP20, UXS1, VAPB, VCL, VEGFA, VEGFC, VEPH1, VGF, VKORC1, VKORC1L1, VLDLR, VMA22, VMP1, VPS18, VPS26B, VPS37A, VPS37B, VRK2, VWA8, WARS1, WASHC2C, WBP1, WDFY1, WDR1, WDR13, WDR3, WDR33, WDR35, WDR41, WDR43, WDR6, WDR62, WDR73, WDR81, WDR82, WDR90, WIPI1, WNT10B, WNT5B, WSB2, WTAP, WWC1, WWP2, WWTR1, XPOT, XRRA1, YIF1A, YIPF2, YIPF5, YME1L1, YTHDC1, YTHDF2, YWHAG, ZBTB14, ZBTB2, ZBTB38, ZBTB45, ZC3H12C, ZC3H4, ZC3H6, ZC3H7A, ZC3H7B, ZCCHC14, ZCCHC17, ZCCHC24, ZCCHC8, ZDHHC13, ZDHHC24, ZFAND3, ZFHX3, ZFP36L2, ZFP41, ZFX, ZFY, ZFYVE26, ZHX1-C8orf76, ZIC2, ZKSCAN2, ZMAT2, ZMPSTE24, ZNF142, ZNF17, ZNF185, ZNF200, ZNF202, ZNF212, ZNF281, ZNF296, ZNF316, ZNF319, ZNF324, ZNF395, ZNF407, ZNF436, ZNF446, ZNF473, ZNF507, ZNF512B, ZNF526, ZNF532, ZNF543, ZNF546, ZNF550, ZNF557, ZNF574, ZNF622, ZNF623, ZNF629, ZNF638, ZNF672, ZNF696, ZNF699, ZNF707, ZNF747, ZNF75A, ZNF764, ZNF766, ZNF778, ZNF92, ZNFX1, ZNHIT2, ZNHIT6, ZNRF3, ZPR1, ZRANB1, ZSCAN5A, ZUP1, ZYX, ZZZ3
